Paper: PMC12894719
Source: Rummagene, which extracts columns of genes from supplementary tables. Genes are given as human symbols even where the study used another organism, and not in the table's order.

Column: 44319_2025_667_MOESM4_ESM.xlsx-TRIM2_selected-Related_to_Figure_1_Selected_proteins_of_interest
Genes (28): BMPR2, CALCOCO2, CEP85, CYLD, FBN2, FSD1, HGS, HMGCR, HMMR, ITM2B, MIB1, MINDY3, PIP5K1A, PPP1R12A, RABEP2, RIMKLB, SLC20A1, SNF8, STAM, STAM2, TMEM106B, TRAF3, TRIB3, TRIM25, TSLIG3A, USP11, USP5, YARS1

Column: 44319_2025_667_MOESM6_ESM.xlsx-All_proteins-gene_name
Genes (1270): AARS1, AASDHPPT, AASS, ABCB1, ABCD3, ABCE1, ABCF1, ABCF2, ACADM, ACAT1, ACAT2, ACBD3, ACIN1, ACLY, ACO2, ACOT1, ACOT7, ACSL3, ACTL6A, ACTN1, ACTN4, ACTR1A, ACTR2, ACTR3, ADAR, ADH5, ADK, ADRM1, ADSL, ADSS2, AFDN, AFG3L2, AGFG1, AGL, AGPS, AHCY, AHCYL1, AHNAK, AHSA1, AIFM1, AIMP1, AIMP2, AKR1B1, ALDH18A1, ALDH1B1, ALDH1L2, ALDH6A1, ALDH7A1, ALDH9A1, ALDOA, ALDOC, ALYREF, ANKFY1, ANXA11, ANXA2, ANXA5, ANXA6, AP1G1, AP1M1, AP2A2, AP2B1, AP2M1, APEX1, API5, APLP2, APMAP, APP, APRT, ARCN1, ARF3, ARF4, ARF5, ARHGDIA, ARHGEF2, ARPC1A, ARPC2, ARPC4, ASH2L, ASNS, ATAD3A, ATIC, ATP1A1, ATP1B3, ATP2A2, ATP5F1A, ATP5F1B, ATP5F1C, ATP5IF1, ATP5PB, ATP5PO, ATP6V0D1, ATP6V1B2, ATXN2, BAG2, BAZ1A, BAZ1B, BCAP31, BCLAF1, BLMH, BLVRA, BOLA2B, BPNT1, BRIX1, BSG, BTF3, BUB3, BZW1, CA2, CACYBP, CAD, CALR, CALU, CAMK2D, CAND1, CANX, CAP1, CAP2, CAPN1, CAPN2, CAPRIN1, CAPZA1, CAPZB, CARM1, CBFB, CBR1, CBS, CBX1, CBX3, CCAR1, CCAR2, CCDC124, CCDC47, CCT2, CCT3, CCT4, CCT5, CCT6A, CCT7, CCT8, CDC27, CDC37, CDC42, CDC73, CDK1, CDK4, CDV3, CEBPZ, CELF1, CERK, CFAP20, CFL1, CFL2, CHD4, CHMP2B, CHORDC1, CIRBP, CKAP4, CKAP5, CKB, CLIC1, CLPB, CLTC, CLUH, CMBL, CNBP, CNP, COPA, COPB1, COPB2, COPE, COPG1, COPG2, COPS2, COPZ1, CORO1B, CORO1C, COTL1, COX5B, CPD, CPNE1, CPNE3, CPSF2, CPSF7, CS, CSDE1, CSE1L, CSK, CSNK1E, CSNK1G1, CSNK2A1, CSNK2A2, CSNK2B, CSTF1, CTBP2, CTNND1, CTPS1, CTSD, CTTN, CUL1, CUL3, CUL4B, CWF19L1, CYB5R3, CYCS, CYFIP1, CYP51A1, D2HGDH, DARS1, DARS2, DBN1, DCD, DCTN1, DCXR, DDB1, DDI2, DDOST, DDR2, DDX1, DDX17, DDX18, DDX19A, DDX21, DDX23, DDX27, DDX39B, DDX3X, DDX42, DDX46, DDX47, DDX5, DDX50, DDX52, DDX56, DDX6, DEK, DENR, DHCR24, DHX15, DHX30, DHX9, DIAPH1, DIS3, DKC1, DLAT, DLD, DLST, DNAJA1, DNAJA2, DNAJA3, DNAJB1, DNAJB11, DNAJB6, DNAJC10, DNAJC7, DNAJC8, DNAJC9, DNM2, DNMT1, DNTTIP2, DOCK4, DPYSL2, DPYSL5, DRG1, DRG2, DSC2, DSC3, DSG2, DSP, DYNC1H1, DYNC1I2, EBNA1BP2, ECHS1, EDF1, EEF1A1, EEF1A2, EEF1D, EEF1G, EEF2, EFTUD2, EHD1, EHD4, EIF1AY, EIF2A, EIF2D, EIF2S1, EIF2S2, EIF2S3, EIF3A, EIF3B, EIF3CL, EIF3D, EIF3E, EIF3F, EIF3G, EIF3H, EIF3I, EIF3L, EIF4A1, EIF4A3, EIF4B, EIF4G1, EIF4G2, EIF4H, EIF5, EIF5A, EIF5B, ELAC2, ELAVL1, ELMOD2, EMD, EMG1, EML4, ENAH, ENO1, ENOPH1, EPB41L2, EPHA2, EPHA4, EPRS1, ERLEC1, ERLIN1, ERLIN2, ERP44, ESD, ESYT1, ETF1, ETFA, ETFB, EXOSC10, EXOSC9, EZR, FABP5, FAF1, FAF2, FARSA, FARSB, FASN, FASTKD4, FBL, FDPS, FEN1, FH, FHL1, FKBP10, FKBP3, FKBP4, FKBP5, FKBP8, FLNA, FLNB, FLNC, FLOT2, FMR1, FOXK1, FRA10AC1, FSCN1, FTSJ3, FUBP3, FUS, FXR1, G3BP1, G3BP2, G6PD, GALK1, GANAB, GAPDH, GARS1, GART, GATAD2A, GCDH, GDI1, GDI2, GFM1, GFPT1, GGCT, GLA, GLOD4, GLRX3, GLS, GLUD1, GLUL, GMPR2, GMPS, GNA11, GNA13, GNAI3, GNAQ, GNAS, GNB1, GNB4, GNL3, GORASP2, GOT1, GOT2, GPD2, GPI, GRSF1, GRWD1, GSPT1, GSTO1, GSTP1, GTF2I, GTF3C3, GTPBP1, GTPBP4, H1-0, H1-10, H1-2, H1-3, H1-4, H2AC17, H2AX, H2AZ1, H2BC12, H2BC26, H3-3B, H3-7, H4C16, HACD3, HADH, HADHA, HADHB, HARS1, HBS1L, HCFC1, HDAC1, HDAC2, HDGF, HDHD5, HDLBP, HGS, HIBCH, HK1, HLA-A, HLA-C, HM13, HMGA1, HMGB1, HMGB2, HMGB3, HMGCS1, HMGN2, HMGN5, HNRNPA0, HNRNPA1, HNRNPA2B1, HNRNPA3, HNRNPAB, HNRNPC, HNRNPD, HNRNPDL, HNRNPF, HNRNPH1, HNRNPH2, HNRNPH3, HNRNPK, HNRNPL, HNRNPM, HNRNPR, HNRNPU, HNRNPUL1, HNRNPUL2, HP1BP3, HSD17B10, HSD17B11, HSD17B12, HSD17B4, HSDL2, HSP90AA1, HSP90AB1, HSP90B1, HSPA13, HSPA14, HSPA1A, HSPA4, HSPA4L, HSPA5, HSPA8, HSPA9, HSPB1, HSPD1, HSPE1, HSPH1, HTATSF1, HUWE1, HYOU1, IARS1, IARS2, IDE, IDH1, IDH2, IDH3B, IDH3G, IFNGR1, IGF2BP1, IGF2BP2, IGF2BP3, IGF2R, ILF2, ILF3, ILKAP, IMMT, IMPA1, IMPDH2, INA, IPO5, IPO7, IQGAP1, IRS4, ITCH, ITM2B, ITM2C, IVD, JUP, KARS1, KCTD12, KHDRBS1, KIF11, KIF1B, KIF2A, KIF5B, KIFBP, KLC1, KPNA1, KPNA2, KPNA4, KPNB1, KPRP, KRR1, LAMP1, LAP3, LARP1, LARP4B, LARS1, LARS2, LBR, LCLAT1, LDHA, LDHB, LIMA1, LMAN1, LMAN2, LMNA, LMNB1, LMNB2, LONP1, LPCAT1, LRPPRC, LRRC40, LRRC47, LRRC59, LSM12, LSR, LTA4H, LUC7L2, LYAR, LYN, LYZ, MACROH2A1, MACROH2A2, MAD1L1, MAD2L1, MAGT1, MANF, MAP2K1, MAP2K3, MAP4, MAPK1, MAPRE1, MAPRE2, MARCKSL1, MARK2, MARS1, MAT2A, MATR3, MCCC2, MCM2, MCM3, MCM4, MCM5, MCM6, MCM7, MCMBP, MDH1, MDH2, MESD, METAP1, METAP2, METTL14, METTL3, MFAP3, MID1, MLEC, MRE11, MRI1, MRPL2, MRPL21, MRPL3, MRPL37, MRPL4, MRPL58, MRPS15, MRPS22, MRPS27, MRPS7, MRPS9, MRTO4, MSH2, MSH6, MSN, MTA1, MTA2, MTAP, MTCH2, MTHFD1, MTHFD1L, MTPAP, MTREX, MYBBP1A, MYDGF, MYH10, MYH9, MYL12B, MYO1B, MYO1C, MYO5B, NAA10, NAA15, NAA50, NACA, NAMPT, NANS, NAP1L1, NAP1L4, NARS1, NASP, NAT10, NCAPH, NCBP2, NCLN, NCOA5, NDUFA10, NDUFS1, NDUFS7, NEDD8, NEFL, NEFM, NEK9, NGLY1, NHP2, NIFK, NKRF, NLE1, NMD3, NME1, NME2, NMT1, NNT, NOB1, NOC2L, NOC3L, NOL11, NOLC1, NOMO3, NONO, NOP16, NOP2, NOP56, NOP58, NOTCH2, NPEPPS, NPLOC4, NPM1, NPM3, NRAS, NSDHL, NSF, NSUN2, NT5DC1, NUCKS1, NUCLEOLIN, NUDC, NUDT21, NUDT5, NUMA1, NUP107, NUP133, NUP155, NUP160, NUP205, NUP210, NUP214, NUP93, NUP98, NXF1, OAT, OBI1, ODR4, OGA, OGFOD1, OLA1, OS9, OTUB1, OXCT1, P4HA1, P4HB, PA2G4, PABPC1, PABPC4, PABPN1, PAFAH1B1, PAICS, PAPSS1, PARK7, PARP1, PCBP1, PCBP2, PCK2, PCNA, PCNP, PDAP1, PDCD11, PDCD6IP, PDHA1, PDHB, PDIA3, PDIA4, PDIA6, PDLIM5, PES1, PFAS, PFKM, PFKP, PFN1, PFN2, PGAM1, PGAM5, PGD, PGK1, PGM1, PGM3, PHB1, PHB2, PHF5A, PHF6, PHGDH, PIN4, PITPNA, PITPNB, PITRM1, PKM, PLOD1, PLOD2, PLOD3, PLRG1, PLS3, PMPCA, PMPCB, PNN, PNP, PNPT1, POLD1, POLDIP3, POLR1A, POLR1C, POLR1E, POLR2E, POR, PPA1, PPAN, PPAT, PPIA, PPIB, PPID, PPIH, PPM1B, PPM1G, PPP1CA, PPP1CB, PPP2CB, PPP2R2A, PPP5C, PPP6C, PRDX1, PRDX2, PRDX3, PRDX4, PRDX6, PREP, PRKACA, PRKAR2A, PRKCSH, PRKDC, PRMT1, PRMT5, PRPF19, PRPF3, PRPF4, PRPF40A, PRPF6, PRPF8, PRPS1, PRPS2, PRPSAP2, PSAT1, PSIP1, PSMA1, PSMA3, PSMA4, PSMA6, PSMA7, PSMB1, PSMB3, PSMB5, PSMB6, PSMB7, PSMC1, PSMC2, PSMC3, PSMC4, PSMC5, PSMC6, PSMD1, PSMD10, PSMD11, PSMD12, PSMD13, PSMD14, PSMD2, PSMD3, PSMD4, PSMD6, PSMD7, PSME3, PSPC1, PTBP1, PTCD3, PTGES3, PTK7, PTPN11, PTPRA, PTPRF, PUF60, PURA, PYCR1, PYCR2, PYGL, QARS1, QDPR, QNG1, RAB10, RAB11A, RAB13, RAB14, RAB1A, RAB1B, RAB2A, RAB35, RAB39B, RAB5C, RAB6A, RAB7A, RAB8A, RAB9A, RAC1, RACK1, RAD50, RALA, RALY, RAN, RANBP1, RANBP2, RANGAP1, RAP1B, RARS1, RBBP4, RBBP7, RBM10, RBM14, RBM17, RBM22, RBM25, RBM28, RBM3, RBM39, RBM4B, RBM8A, RBMX, RCC1, RCC2, RCN1, RDH11, RDX, RECQL, RER1, RFC5, RHEB, RHOA, RHOG, RNF40, RNH1, RNPEP, RO60, RPA1, RPA2, RPF2, RPL10, RPL10A, RPL11, RPL12, RPL13, RPL13A, RPL14, RPL15, RPL17, RPL18, RPL18A, RPL19, RPL21, RPL22, RPL23, RPL23A, RPL24, RPL26, RPL27, RPL27A, RPL28, RPL29, RPL3, RPL30, RPL31, RPL32, RPL34, RPL35, RPL35A, RPL36, RPL36A, RPL37, RPL37A, RPL38, RPL4, RPL5, RPL6, RPL7, RPL7A, RPL8, RPLP0, RPN1, RPN2, RPS10, RPS11, RPS12, RPS13, RPS14, RPS15A, RPS16, RPS17, RPS18, RPS19, RPS2, RPS20, RPS23, RPS24, RPS25, RPS26, RPS27, RPS27A, RPS3, RPS3A, RPS4X, RPS5, RPS6, RPS7, RPS8, RPS9, RPSA, RRAS2, RRBP1, RRM1, RRP1, RRP12, RRP1B, RRP8, RRP9, RRS1, RSL1D1, RSU1, RTCB, RTN3, RUVBL1, RUVBL2, S100A7, SACM1L, SAE1, SAFB, SAFB2, SAMHD1, SAP18, SAR1A, SARS1, SART3, SBDS, SCAMP3, SCFD1, SCRN1, SCYL2, SDCBP, SDF4, SDHA, SEC22B, SEC23A, SEC23IP, SEC24C, SEC31A, SEC61A1, SEC63, SEL1L, SEPTIN11, SEPTIN2, SEPTIN7, SEPTIN9, SERBP1, SERPINB3, SERPINH1, SET, SF3A2, SF3A3, SF3B1, SF3B2, SF3B3, SFPQ, SFXN1, SHMT1, SHMT2, SHOC2, SIN3A, SLC12A2, SLC16A1, SLC1A5, SLC25A1, SLC25A10, SLC25A11, SLC25A13, SLC25A22, SLC25A3, SLC25A4, SLC25A5, SLC25A6, SLC3A2, SLC4A1AP, SLC7A5, SLK, SMARCA5, SMARCC1, SMC1A, SMC2, SMC3, SMC4, SMU1, SND1, SNRNP200, SNRNP40, SNRNP70, SNRPA, SNRPA1, SNRPB, SNRPB2, SNRPD1, SNRPD2, SNRPD3, SNW1, SNX2, SNX27, SNX3, SNX6, SON, SORD, SPAG9, SPCS2, SPIN1, SPRR1B, SPTAN1, SPTBN1, SPTLC1, SRM, SRP14, SRP54, SRP68, SRP72, SRPRA, SRRM1, SRRM2, SRRT, SRSF1, SRSF10, SRSF2, SRSF3, SRSF4, SRSF6, SRSF7, SRSF9, SSB, SSBP1, SSR3, SSR4, SSRP1, ST13, STAU1, STIP1, STK38, STMN1, STRAP, STT3A, STT3B, STUB1, STXBP3, SUCLA2, SUCLG1, SUGT1, SUMO1, SUPT16H, SUPT5H, SYNCRIP, TAF15, TAF4, TALDO1, TARDBP, TARS1, TARS2, TBCA, TBCB, TBCE, TCEA1, TCERG1, TCOF1, TCP1, TES, TFAM, TFG, TFRC, THOC3, THOC5, THRAP3, TIAL1, TIMM44, TIPRL, TKT, TLE1, TLK2, TLN1, TM9SF2, TM9SF3, TMA16, TMCO1, TMED10, TMED2, TMED7, TMEM106B, TMEM33, TMEM59, TMEM9, TMPO, TMX1, TMX3, TOMM70, TOP1, TOP2A, TP53, TPI1, TPM3, TPM4, TPR, TRA2A, TRA2B, TRAFD1, TRAP1, TRIM28, TRIP13, TRIP6, TSFM, TSR1, TTLL12, TUBA1B, TUBB, TUBB2B, TUBB4B, TUBB6, TUBB8, TUBG1, TUFM, TWF1, TWF2, TXLNA, TXNDC17, TXNDC5, TXNL1, TXNRD1, U2AF1, U2AF2, UBA1, UBA2, UBAP2L, UBE2L3, UBE2M, UBXN1, UCHL5, UFD1, UFL1, UGGT1, UMPS, UPF1, UQCRC1, UQCRC2, USP10, USP14, USP15, USP39, USP5, USP7, USP9X, VAMP7, VARS1, VCL, VCP, VDAC1, VDAC2, VDAC3, VIM, VPS29, VPS35, VRK1, WARS1, WDR1, WDR12, WDR18, WDR3, WDR6, WDR77, WWP2, XPNPEP1, XPO1, XRCC1, XRCC5, XRCC6, XRN2, YARS1, YBX1, YBX3, YES1, YTHDC1, YTHDF2, YWHAB, YWHAE, YWHAG, YWHAH, YWHAQ, YWHAZ, YY1, ZC3H11A, ZC3H15, ZC3H18, ZC3HAV1, ZC3HAV1L, ZFR, ZMPSTE24, ZMYM4, ZNF207, ZNF24, ZNF326, ZRANB2

Column: 44319_2025_667_MOESM6_ESM.xlsx-Selected_proteins-Related_to_Figure_5_Selected_proteins_of_interest_POI
Genes (9): CERK, DCD, DSC2, DSC3, HLA-A, IFNGR1, ITM2C, PDIA6, TFRC
